Paper: PMC10808547
Source: Rummagene, which extracts columns of genes from supplementary tables. Genes are given as human symbols even where the study used another organism, and not in the table's order.

Column: 41419_2024_6468_MOESM1_ESM.docx-0-Gene_name
Genes (15): FOXC1, TACSTD2, SEMA3A, ALDH1A3, CYP24A1, ARL4C, NAV3, DKK1, SLC16A6, KRT7, EREG, OSBPL2, AREG, NT5E, VCAN

Column: 41419_2024_6468_MOESM1_ESM.docx-1-Gene
Genes (14): EREG, CDH1, VIM, SNAI1, CTNNB1, ZEB2, SNAI2, OSBPL2, TWIST2, VCAN, AREG, ACTB, TWIST1, ZEB1
